Paper: PMC3148146
Source: Rummagene, which extracts columns of genes from supplementary tables. Genes are given as human symbols even where the study used another organism, and not in the table's order.

Column: v1.xml-Table_3-Regression_Models; v1.xml-Table_4-Males; v1.xml-Table_4-Unnamed_5
Genes (6): GPANK1, C6orf47, MSH5, PRB3, CLIC1, BAG6
